Paper: PMC7863436
Source: Rummagene, which extracts columns of genes from supplementary tables. Genes are given as human symbols even where the study used another organism, and not in the table's order.

Column: 13287_2021_2144_MOESM1_ESM.docx-0-Unnamed_0
Caption: expression and depicted as ∆∆Ct relative to GAPDH. Primer sequences are shown in Table S**1**  Additional file 1
Genes (11): AFP, DNMT1, FOXA2, GAPDH, MYH6, NAMPT, NANOG, PAX6, POU5F1, SOX2, TP53
